Paper: PMC9558539
Source: Rummagene, which extracts columns of genes from supplementary tables. Genes are given as human symbols even where the study used another organism, and not in the table's order.

Column: animals-12-02616.nxml--Gene
Caption: gene by using the 2–ΔΔCT method. The primers for qRT-PCR are listed in the **Table 1**  Primer sequences used in this studyGAPDHDGAT1CAPT1ACPT2PPARAPPARγSCD1SREBP1FAS
Genes (7): CPT2 DGAT1 FAS GAPDH PPARA SCD SREBF1
